Paper: PMC6018190
Gene lists read by software from the paper's tables and supplementary files (Rummagene). Names were converted to human gene symbols, whatever the organism studied; row order is not kept.

Column: CN-16-350.nxml--Unnamed_0
Caption: **2**  Main findings in nAChR mutant KO miceCHRNA2CHRNA4CHRNA5CHRNA6CHRNA7CHRNB2CHRNB3CHRNB4
Genes (8): CHRNB2, CHRNA5, CHRNB4, CHRNA4, CHRNA6, CHRNB3, CHRNA7, CHRNA2
